Paper: PMC10993572
Gene lists read by software from the paper's tables and supplementary files (Rummagene). Names were converted to human gene symbols, whatever the organism studied; row order is not kept.

Column: 12943_2024_1985_MOESM5_ESM.xls-Sheet3-Unnamed_0; 12943_2024_1985_MOESM6_ESM.xls-Sheet1-GeneName; 12943_2024_1985_MOESM6_ESM.xls-Sheet3-Unnamed_0
Genes (511): AAR2, AASDHPPT, ABHD12, ACSL3, ACTR3, ADRM1, AFDN, AIFM3, AIMP1, AIP, ALDH1B1, ALG1, ALG6, ALG8, AMER1, ANAPC10, ANAPC4, ANGEL2, ANKHD1, ANKLE2, ANKRD28, ANKRD52, ANKRD54, ANKS6, AOC1, AOC2, AP2A2, AP4M1, APAF1, APC, APCS, APIP, APOA2, APTX, AQR, ARCN1, ARFGAP1, ARGLU1, ARL13B, ARL6IP5, ARNT2, ASCC1, ASCC2, ASTE1, ATP5PB, AUP1, AURKB, AUTS2, B4GAT1, BACH1, BAG3, BANF1, BCCIP, BCKDHA, BRWD3, BZW2, C4A, CARM1, CBX5, CCAR2, CCDC106, CCDC125, CCDC13, CCDC138, CCDC150, CCDC183, CCDC59, CCDC61, CCDC8, CCIN, CCNH, CCNK, CCSAP, CDC20, CDC42BPA, CDC45, CDC7, CDKN2AIP, CELF1, CEP170B, CEP43, CEP44, CEP78, CEP83, CEP97, CHAF1A, CHD8, CHEK1, CHRNA2, CHTOP, CIT, CITED2, CLGN, CLINT1, CLK4, CLPB, CLPX, CNOT11, CNOT3, CNOT6, CNTNAP4, COL18A1, COL5A1, CREBBP, CRNKL1, CRTAP, CRTC1, CRTC3, CSNK1E, CTSB, CTSD, CYFIP2, CYTH3, DAP3, DBT, DCLK2, DDX10, DDX31, DDX49, DDX51, DDX52, DENND2C, DENND4B, DHX16, DHX8, DLG3, DLX6, DNAJB12, DNAJC16, DNAJC3, DNASE2B, DNM2, DOK1, DRAP1, DSCC1, DUS3L, EDC3, EFCAB14, EHMT2, EIF2B1, EIF2B3, EIF2B4, EIF2D, EMC1, EPG5, EPPK1, ERCC3, ERLEC1, EXOC5, F2, F2RL3, FAM117B, FARS2, FBRS, FBXO22, FLAD1, FLOT1, FLOT2, FN3KRP, FNBP1L, FNDC3B, FOXF1, FOXK1, GADD45GIP1, GALNT2, GATA6, GCDH, GLA, GMNN, GMPPA, GNB1L, GNL2, GPBP1, GSK3B, GTF2B, GTF3C5, GTPBP2, H1-0, H2AC21, HERC2, HK2, HLA-A, HM13, HOXB9, HOXC11, HOXC4, HOXD8, HSPA6, IDH3G, IFRD1, IFT56, IGBP1, IGF2R, IGSF1, IL4I1, INTS13, INTS14, INTS6, INTS9, ITGA5, JPH1, KANK2, KATNIP, KCTD15, KDM2B, KDM7A, KIF16B, KIF18A, KIF22, KIF23, KIF2C, KIF5B, KIF7, KLHDC10, KPNA6, KPNA7, KRT6C, KRT86, KTN1, LAMB2, LARP7, LCLAT1, LEKR1, LIMD1, LMNB2, LPCAT1, LRCH1, LRP1, LRRC20, LRRC37A3, LRRC51, LRRTM1, LSM14B, LUC7L, MAIP1, MAP2K1, MAP4K5, MAPKAP1, MARF1, MASTL, MAZ, MCF2L2, MCM4, MCM8, MED14, MGAM2, MIA3, MID1IP1, MIPOL1, MITD1, MLEC, MMP12, MORF4L2, MPHOSPH6, MPST, MRE11, MROH6, MRPS7, MTPAP, MUC16, MXRA8, MYC, MYO1B, MYO1E, MYO6, MYOF, N4BP2, NCDN, NCOR1, NDEL1, NDUFB9, NDUFS1, NDUFS7, NDUFS8, NELFB, NEMF, NEURL4, NEUROD4, NFATC1, NFS1, NFX1, NGLY1, NHSL1, NIBAN2, NKAPL, NKX2-5, NMD3, NOC2L, NOM1, NOMO1, NOP53, NSDHL, NUFIP1, NUMB, NUP107, NUP155, NUP210, NUP214, NUP43, NUP62, NYNRIN, OBSL1, OPA1, ORC3, OS9, OXA1L, P3H1, P4HA2, PAFAH1B1, PARD6G, PASK, PATL1, PAWR, PAXX, PCDHB2, PCGF1, PCID2, PCM1, PCNT, PCSK6, PDCD4, PDK3, PDZD11, PDZD7, PEAK1, PEF1, PER1, PES1, PHYH, PINX1, PITHD1, PLAT, PLEKHA7, PNKP, PNMA1, POLD2, POLDIP2, POR, PPFIA1, PPIC, PPID, PPIE, PREB, PRIM1, PRKAG2, PRXL2A, PSIP1, PTDSS1, PTPN13, PUM3, PZP, QPCTL, RAB1B, RAB2B, RAB40C, RAD50, RAD51C, RADX, RAI1, RBBP6, RBM4B, RC3H1, RCOR2, REC8, RELA, REV1, RING1, RIOK2, RNF111, RNF138, RPGRIP1L, RPIA, RPL36AL, RPS27L, RPS29, RRP1, RRP12, RRP7A, RSBN1L, RTCA, RTF2, SACM1L, SAFB2, SAMD3, SAMD4B, SAMHD1, SAR1B, SATB2, SAV1, SCAMP3, SCARB2, SCN11A, SCPEP1, SDF2L1, SDF4, SEC24A, SEC24C, SEC63, SEL1L, SEPTIN10, SEPTIN2, SERPINA10, SERPINA3, SERPINE1, SETSIP, SETX, SIK3, SIL1, SIPA1L1, SLC27A1, SLC27A4, SLC32A1, SLC35A4, SLITRK5, SLX4IP, SMARCD2, SMC1B, SMUG1, SNRPC, SOX10, SPART, SPCS2, SPCS3, SRBD1, STIM2, STON2, STT3B, STX12, SUGP1, SUPT6H, TACC3, TAF2, TAF8, TARS2, TASOR, TBL1X, TBX1, TCERG1, TCF20, TENT2, TFAP2D, TFB1M, TFB2M, TFCP2, TGM3, THOC5, TLK2, TMEM33, TMEM43, TMLHE, TOR1A, TOR1AIP1, TP53BP1, TPH1, TPP1, TPR, TRIM37, TRIM8, TRMT1, TRMT10C, TRNAU1AP, TRO, TSPAN3, TTK, TUBA8, TUBAL3, TUBB4A, TUBGCP4, TXLNG, TXNL4A, UBE4B, UGDH, UGGT1, UHRF1, UNC13B, UNC5B, UPF2, UQCRFS1, USP53, USP54, UTP18, VAT1, VPS45, WAC, WAS, WASHC4, WDR17, WDR55, WDR59, WDR73, WDR74, WNT7B, XPNPEP3, YIF1A, YIPF5, ZBTB10, ZBTB16, ZC3H7B, ZC3H8, ZC3HAV1L, ZCCHC12, ZCRB1, ZFC3H1, ZFYVE19, ZIC2, ZMYM5, ZNF207, ZNF24, ZNF311, ZNF354A, ZNF629
